Paper: PMC4797918
Source: Rummagene, which extracts columns of genes from supplementary tables. Genes are given as human symbols even where the study used another organism, and not in the table's order.

Column: BRB3-6-e00446.nxml--Gene
Caption: a single‐base primer extension reaction and MALDI‐TOF mass spectrometry‐based allele detection (Oeth et al. **2**)  Candidate variants, supporting literature, and association P‐values (β –values) with cognitive phenotypes assuming an additive model of inheritanceRAVLT‐RIDAT1AKT1CAMKIIDDDCDRD3FAM53BKCNQ1MTNR1BMTORTH
Genes (9): MTNR1B, SLC6A3, FAM53B, DRD3, MTOR, DDC, AKT1, KCNQ1, TH
